Paper: PMC4143368
Source: Rummagene, which extracts columns of genes from supplementary tables. Genes are given as human symbols even where the study used another organism, and not in the table's order.

Column: pone.0105995.s001.doc-0-Genes
Caption: = 2.000×10−4 in Figure 1A, and adjusted P = 2.807×10−4 in Table S1 in **File S1**  Figure S1 - Linkage disequilibrium (LD) mapping of rs391957 and rs10118570 showed that these two SNPs were NOT linked. Table S1 - Association of candidate gene SNPs on chromosome 9q33.3 with S. japonicum in the discovery study. Table S2 - Association of haplotypes and diplotypes on 9q33.3 with risk of S. japonicum infection in the discovery study. Table S3 - Association of the genotypes on 9q33.3 with risk of hepatic fibrosis in chronic S. japonicum infected adults in the discovery study.(DOC)  Click here for additional data file
Genes (13): NEK6 LMX1B HSPA5 RABEPK NR6A1 PSMB7 GOLGA1 RALGPS1 GAPVD1 MVB12B PBX3 MAPKAP1 ADGRD2
